Paper: PMC12818054
Source: Rummagene, which extracts columns of genes from supplementary tables. Genes are given as human symbols even where the study used another organism, and not in the table's order.

Column: main.nxml-Table_1-Enzyme
Genes (5): CYP1A2, CYP2C8, CYP2C9, CYP2D6, CYP3A4
